Paper: PMC7969784
Gene lists read by software from the paper's tables and supplementary files (Rummagene). Names were converted to human gene symbols, whatever the organism studied; row order is not kept.

Column: Table_1.doc-6-Host_gene
Caption: the case group and the control group are balanced and comparable (p > 0.05) (**Supplementary Table 1**)  Click here for additional data file
Genes (7): IFI30, BANP, DOCK1, BCL11B, LIFR, PDE4B, RALB

Column: fneur-12-594835.nxml--Host_gene
Caption: they are two circRNAs closely related to cerebrovascular diseases that are currently being noticed (**Table 3**)  CircRNAs for PCR in peripheral blood of small sample populationPDE4BBCL11BIFI30DOCK1CDR1HIPK3
Genes (5): IFI30, BCL11B, PDE4B, HIPK3, DOCK1
